Paper: PMC12731103
Source: Rummagene, which extracts columns of genes from supplementary tables. Genes are given as human symbols even where the study used another organism, and not in the table's order.

Column: biomedicines-13-02887.nxml-Table_6-GeneSymbol
Genes (11): FGF11 FGF19 FGF7 FGFR1 FGFR3 IGF2BP2 IGF2R PDGFB PDGFRB TGFB2 VEGFB
